Paper: PMC4570120
Source: Rummagene, which extracts columns of genes from supplementary tables. Genes are given as human symbols even where the study used another organism, and not in the table's order.

Column: koni-04-08-1026504.nxml--Gene_name
Caption: CCR2 (six-fold) and CCR4 (six-fold) mRNA within the CD4+ T cells of the SLN (**Table 2**)  Melanoma SLN CD4+ T helper cell gene expression of particular interest to Th1 and Th2 functionIncreased expressionIL-13RTGFB3STAT6STAT4TNFCCR4CCR2IL-13IL-6RCD40LGIL-17ACREBBPNFATC1CCR5NFATC2CSF2IL-4Decreased expressionCCL5SOCS2TLR6IL-12BIRF4IFNγSOCS1CD4
Genes (24): CSF2 CCR5 SOCS2 IL17A CCR4 CCR2 IL13RA2 IL12B CD4 CCL5 IRF4 IL6R NFATC2 TGFB3 NFATC1 TNF STAT6 CD40LG IL13 TLR6 STAT4 IL4 CREBBP SOCS1

Column: koni-04-08-1026504.nxml--Immune_cell_type
Genes (5): THBD CD68 CD4 IL3RA CD14
